Paper: PMC8913144
Source: Rummagene, which extracts columns of genes from supplementary tables. Genes are given as human symbols even where the study used another organism, and not in the table's order.

Column: PRM2022-6571987.nxml--Gene
Caption: glyceraldehyde-3-phosphate dehydrogenase (GAPDH) as a normalizer. The primers used for qPCR are listed in **Table 1**  Primer sequences used for qRT-PCRMKI67TJP1EXT1RNASEH2CEMC4
Genes (5): RNASEH2C, TJP1, MKI67, EXT1, EMC4
